Paper: PMC7462482
Source: Rummagene, which extracts columns of genes from supplementary tables. Genes are given as human symbols even where the study used another organism, and not in the table's order.

Column: ijpr-19-292.nxml--Unnamed_1
Caption: MN. Total 17 experimental runs were obtained from the software, and prepared in triplicate (**Table 2**)  Actual and predicted value of all batchesPredictedF1F2F3F4F5F6F7F8F9F10F11F12F13F14F15F16F17
Genes (10): F8, F12, F5, F9, F10, F2, F3, F11, F7, ATP5PF
